Gene lists read by software from the paper's tables and supplementary files (Rummagene). Names were converted to human gene symbols, whatever the organism studied; row order is not kept.

Genes (1555): A1BG, A2M, AAK1, AASDHPPT, ABCB6, ABCB7, ABCF1, ABCF3, ABI3BP, ABLIM1, ACADS, ACADSB, ACADVL, ACO1, ACO2, ACOT9, ACSL1, ACSL3, ACSS3, ACTA1, ACTN1, ACTN2, ACTN4, ACTR1A, ACTR2, ACTR3, ACY1, ACYP2, ADD1, ADD3, ADPRHL1, ADPRS, ADSL, ADSS1, AFG3L2, AFM, AGPS, AGT, AHCY, AHSA1, AHSG, AIFM1, AK1, AK2, AK3, AK4, AKAP12, AKAP13, AKAP19, AKR1B1, AKR1B10, AKR1C3, AKR7A2, AKT1, ALB, ALDH2, ALDH3A2, ALDH5A1, ALDOA, ALDOC, AMT, ANK1, ANKRD13A, ANKRD17, ANP32A, ANP32B, ANP32E, ANXA1, ANXA11, ANXA2, ANXA3, ANXA7, AOC3, AP2A1, AP2A2, AP2B1, AP2M1, APCS, APMAP, APOA1, APOB, APOC3, APOE, APOH, APOM, APOOL, APRT, ARCN1, ARF4, ARF6, ARHGAP1, ARHGDIA, ARHGDIB, ARL6IP5, ARPC1B, ARPC2, ARPC3, ARPC4, ARPC5, ARPP19, ARSB, ARVCF, AS3MT, ASAH1, ASPN, ATAD1, ATE1, ATG3, ATIC, ATOX1, ATP1A1, ATP1B3, ATP2A2, ATP2B4, ATP5F1A, ATP5F1B, ATP5F1C, ATP5F1D, ATP5IF1, ATP5MF, ATP5MG, ATP5MJ, ATP5PB, ATP5PD, ATP5PF, ATP5PO, ATP6AP1, ATP6V1A, ATP6V1G1, ATP6V1H, AZGP1, BAD, BAG3, BAG6, BANF1, BCAM, BCAP31, BCAT2, BCKDHA, BCL2L13, BCS1L, BDH1, BGN, BID, BLVRA, BOLA1, BPGM, BRK1, BSG, BST2, BTF3, BZW2, C10orf71, C12orf57, C16orf96, C19orf25, C1QBP, C1RL, C3, C5, C6, C6orf136, C8A, C8orf82, C9, CA1, CA2, CAB39, CACNA2D1, CALD1, CALML3, CALR, CALU, CAMK2B, CAND1, CAND2, CANX, CAP1, CAPN1, CAPNS1, CAPRIN1, CAPZA1, CAPZA2, CAPZB, CARS2, CASQ2, CAST, CAT, CAV1, CAV2, CAVIN1, CAVIN2, CAVIN3, CAVIN4, CBR1, CBR4, CC2D1A, CCDC124, CCDC141, CCDC51, CCT2, CCT3, CCT4, CCT5, CCT6A, CCT7, CCT8, CD163, CD34, CD47, CD55, CD59, CD63, CDC5L, CDH13, CDH2, CDV3, CFH, CFI, CFL1, CFL2, CHCHD3, CHCHD4, CHCHD7, CHMP4A, CHMP4B, CHMP5, CHP1, CIAPIN1, CIRBP, CISD1, CISD2, CKAP4, CKAP5, CKB, CKM, CKMT2, CLASP1, CLGN, CLIC1, CLNS1A, CLPX, CLTA, CLTB, CLTC, CLU, CMA1, CMBL, CMC1, CMC2, CMC4, CMPK1, CNDP2, CNN1, CNN2, CNN3, CNOT1, CNOT12, CNPY2, CNPY4, CNRIP1, COA3, COA6, COL14A1, COL18A1, COL1A1, COL1A2, COL6A1, COL6A2, COL6A3, COLGALT1, COMMD3, COMT, COPA, COPB1, COPB2, COPS5, COPS7A, COPS8, COQ10A, COQ3, COQ7, COQ8A, COQ9, CORO1A, CORO1B, CORO1C, COTL1, COX20, COX4I1, COX5A, COX5B, COX6B1, COX6C, COX7A1, COX7B, COX7C, COX8A, COXFA4, CP, CPA3, CPNE1, CRIP1, CRIP2, CRK, CRKL, CRP, CRYAB, CRYM, CSDC2, CSE1L, CSNK1A1, CSRP1, CSRP3, CSTB, CTBP1, CTNNA1, CTNNA3, CTNNB1, CTNND1, CTSB, CTSD, CTSG, CTSL, CTSZ, CTTN, CUL2, CUL3, CUTA, CYB5A, CYB5B, CYB5R1, CYB5R3, CYC1, CYCS, CYFIP1, CYGB, CYP2U1, CZIB, DAD1, DAG1, DAP3, DARS1, DBI, DBNL, DBT, DCAF6, DCN, DCPH1, DCTN1, DCTN2, DCTPP1, DCXR, DDAH1, DDAH2, DDOST, DDRGK1, DDX1, DDX39B, DDX6, DECR1, DEK, DES, DFFA, DHRS4, DHRS7B, DHX15, DHX9, DIABLO, DLAT, DLST, DMD, DMPK, DNAJA1, DNAJA3, DNAJA4, DNAJB11, DNAJB2, DNAJC11, DNLZ, DNM1L, DNM3, DOCK7, DPM3, DPP3, DPT, DPYSL2, DPYSL3, DPYSL5, DRAP1, DSC2, DSG2, DSP, DST, DTNA, DUSP3, DUT, DYNC1H1, DYNC1I2, DYNC1LI1, DYNLL1, DYNLRB1, DYNLT1, ECE1, ECH1, ECHDC1, ECHDC3, ECHS1, ECI1, ECPAS, EDF1, EEA1, EEF1A1, EEF1B2, EEF1D, EEF1G, EEF2, EHD1, EHD4, EIF2S3, EIF3A, EIF3B, EIF3C, EIF3E, EIF3F, EIF3G, EIF3K, EIF3L, EIF4A1, EIF4E, EIF4G1, EIF4H, EIF5A, EIF5B, ELAVL1, ELOB, ELOC, EMC1, EMD, EMILIN1, ENDOG, ENO3, ENPP4, ENSA, ENY2, EPDR1, EPN1, EPS15, ERGIC1, ERH, ERMP1, ERO1A, ERP29, ESD, ESYT1, ETFA, ETFB, ETFRF1, EXOC6B, EXOG, EZR, F2, FABP3, FAH, FAHD2A, FAM114A1, FAM114A2, FAM120A, FAM162A, FBLN1, FBLN2, FBLN5, FBN1, FCGRT, FDX1, FDX2, FERMT2, FGA, FGB, FGF1, FGG, FH, FHL1, FKBP1A, FKBP2, FKBP3, FLG2, FLII, FLNA, FLNC, FLOT1, FLOT2, FMOD, FN1, FNTA, FSCN1, FTH1, FTL, FUBP1, FUS, FXN, FXYD1, G3BP1, G6PD, GALM, GALT, GANAB, GAPDH, GARS1, GART, GBE1, GBF1, GC, GCN1, GCSH, GDI1, GDI2, GET3, GFER, GFM1, GGCT, GIT2, GLO1, GLOD4, GLRX, GLRX5, GLS, GLYCTK, GM2A, GMFB, GNA13, GNG12, GNPDA1, GOT1, GOT2, GPC1, GPD1L, GPI, GPNMB, GPT, GPX3, GRHPR, GRPEL1, GSK3B, GSTK1, GSTM2, GSTM3, GSTO1, GSTP1, GYG1, H1-0, H1-10, H1-4, H2AC18, H2AZ2, H2BC4, H4C1, HADH, HADHA, HADHB, HAGH, HBA1, HBB, HBD, HCLS1, HDDC2, HDGF, HDHD5, HDLBP, HEBP2, HEMK2, HEXB, HIBADH, HIBCH, HINT1, HINT2, HK1, HLA-B, HMBS, HMGB1, HMGB2, HMGN2, HMOX2, HNRNPA1, HNRNPA2B1, HNRNPA3, HNRNPAB, HNRNPD, HNRNPDL, HNRNPH1, HNRNPK, HNRNPM, HNRNPR, HNRNPU, HOMER1, HP, HP1BP3, HPRT1, HPX, HRC, HRG, HSBP1, HSCB, HSD17B10, HSD17B8, HSDL2, HSP90AA1, HSP90AB1, HSP90B1, HSPA12A, HSPA1A, HSPA4, HSPA5, HSPA6, HSPA8, HSPA9, HSPB1, HSPB2, HSPB3, HSPB7, HSPB8, HSPBP1, HSPD1, HSPE1, HSPG2, HSPH1, HTRA2, HUWE1, HYOU1, HYPK, IAH1, IARS1, IARS2, ICAM1, IDE, IDH1, IDH2, IDH3A, IDH3B, IDH3G, IER3IP1, IFT54, IGF2R, ILF2, ILF3, ILK, IMMT, INPP4B, IPO5, IPO7, IQGAP1, ISCA2, ISCU, ITGA7, ITGAV, ITGB1, ITGB1BP2, ITGB5, ITIH1, ITIH2, ITIH4, ITPA, JPT2, JUP, KANK2, KANK3, KARS1, KCTD12, KGD4, KHSRP, KIAA1549L, KIF5B, KLHL31, KLHL41, KMT2A, KNG1, KPNA3, KPNB1, KRT1, KRT10, KRT14, KRT16, KRT2, KRT5, KRT9, KTN1, LACTB, LACTB2, LAMA2, LAMA5, LAMB1, LAMB2, LAMC1, LAMTOR1, LAMTOR3, LAMTOR5, LARS1, LASP1, LBH, LBP, LCMT1, LCP1, LDAF1, LDB3, LDHA, LDHB, LETM1, LGALS8, LIMCH1, LMAN1, LMCD1, LMNA, LMO7, LMOD2, LRG1, LRP1, LRPAP1, LRPPRC, LRRC20, LRRC59, LRRFIP2, LSM3, LTA4H, LTBP1, LTBP2, LTBP4, LUC7L3, LUM, LYPLAL1, LYRM4, LYRM7, LZIC, MACROD1, MACROH2A1, MAIP1, MANF, MAOB, MAP1B, MAP1S, MAP2K4, MAP4, MAPDA, MAPK1, MAPK14, MAPRE1, MAT2A, MATR3, MAVS, MB, MCAM, MCCC1, MCCC2, MCEE, MCRIP1, MDH1, MDH2, MECR, MEMO1, MFAP4, MFF, MFGE8, MIEN1, MIX23, MLF2, MLIP, MLYCD, MMRN2, MOB1B, MOCS2, MOGS, MPDU1, MPI, MPST, MRC2, MRPL1, MRPL13, MRPL15, MRPL17, MRPL19, MRPL28, MRPL34, MRPL38, MRPL39, MRPL40, MRPL41, MRPL43, MRPL44, MRPL46, MRPL49, MRPL53, MRPL55, MRPL58, MRPS10, MRPS11, MRPS14, MRPS18B, MRPS22, MRPS23, MRPS25, MRPS27, MRPS31, MRPS33, MRPS34, MRPS35, MRPS6, MRPS7, MRPS9, MRRF, MSN, MSRB2, MSRB3, MT-ATP6, MT-CO1, MT-CO2, MT-CO3, MT-CYB, MT-ND1, MT-ND4, MT-ND5, MTCH2, MTFR1L, MTHFD1, MTIF3, MTRF1L, MTUS2, MTX2, MVP, MXRA7, MYBPC3, MYCBP, MYDGF, MYG1, MYH10, MYH11, MYH13, MYH14, MYH4, MYH6, MYH7, MYH9, MYL2, MYL3, MYL4, MYL6, MYL6B, MYL9, MYLK, MYLK3, MYO18A, MYO1C, MYOM1, MYOM2, MYOM3, MYOZ2, NAGK, NAP1L1, NAP1L4, NAPA, NAPG, NASP, NAXD, NAXE, NCAM1, NCKAP1, NCSTN, NDUFA10, NDUFA12, NDUFA13, NDUFA2, NDUFA3, NDUFA5, NDUFA6, NDUFA7, NDUFA8, NDUFA9, NDUFAB1, NDUFAF1, NDUFAF2, NDUFAF3, NDUFAF4, NDUFAF7, NDUFB10, NDUFB11, NDUFB2, NDUFB3, NDUFB4, NDUFB5, NDUFB6, NDUFB8, NDUFB9, NDUFC1, NDUFC2, NDUFS1, NDUFS2, NDUFS3, NDUFS4, NDUFS5, NDUFS6, NDUFS7, NDUFS8, NDUFV1, NDUFV2, NDUFV3, NEBL, NEFL, NEK7, NELFA, NELFB, NENF, NES, NEXN, NFS1, NFU1, NHERF1, NHERF2, NIBAN1, NID1, NISCH, NIT1, NIT2, NLRX1, NME3, NMNAT3, NMT1, NNT, NOL3, NPEPPS, NPM1, NPTN, NRAP, NRBP1, NRP1, NSFL1C, NT5C3A, NUBP1, NUCB1, NUCB2, NUCLEOLIN, NUDC, NUDT2, NUDT21, NUDT6, NUDT9, NUMA1, NUTF2, OBSCN, OCIAD1, OGA, OGDH, OGN, OLA1, OPA1, OPA3, OPTN, ORM1, ORM2, OTUB1, OXCT1, P4HA1, P4HB, PA2G4, PACS1, PACS2, PAFAH1B1, PAFAH1B2, PALM, PALM2AKAP2, PALMD, PARK7, PARP1, PBDC1, PCBD1, PCBD2, PCBP1, PCCA, PCCB, PCDH1, PCMT1, PCNP, PDAP1, PDCD10, PDCD5, PDCD6, PDCL3, PDE1C, PDHA1, PDHB, PDIA3, PDIA4, PDIA6, PDK1, PDK2, PDLIM1, PDLIM5, PDLIM7, PDPR, PEA15, PEBP1, PEF1, PERM1, PEX14, PFDN1, PFDN2, PFDN4, PFDN5, PFDN6, PFKM, PFN1, PGAM1, PGAM2, PGK1, PGLS, PGM1, PGM2, PGM3, PGM5, PGP, PGRMC1, PGRMC2, PHB1, PHB2, PHGDH, PHKA2, PHPT1, PIN1, PIN4, PITPNB, PKIA, PKLR, PKM, PKN1, PKP2, PLBD2, PLEC, PLG, PLIN3, PLIN4, PLPBP, PLS3, PLXDC2, PMPCA, PMPCB, PMVK, PNKD, POFUT1, PON1, POPDC2, POSTN, PPA1, PPCS, PPIB, PPIC, PPIF, PPIL1, PPM1A, PPME1, PPP1CA, PPP1CB, PPP1R12A, PPP1R12B, PPP1R12C, PPP1R13L, PPP1R14B, PPP1R14C, PPP1R1A, PPP1R1C, PPP1R2, PPP2CB, PPP2R1A, PPP2R5A, PPP2R5D, PPP2R5E, PPP4R1, PPP5C, PPP6R3, PPT1, PPTC7, PRDX1, PRDX3, PRDX5, PRDX6, PRELP, PREP, PRKAA1, PRKAR1A, PRKCSH, PRKDC, PROB1, PRPS1, PSAP, PSMA2, PSMA3, PSMA4, PSMA6, PSMA7, PSMB1, PSMB10, PSMB2, PSMB4, PSMB5, PSMB6, PSMC1, PSMC2, PSMC3, PSMC5, PSMC6, PSMD1, PSMD10, PSMD11, PSMD12, PSMD13, PSMD2, PSMD3, PSMD4, PSMD6, PSMD7, PSMD8, PSMD9, PSME1, PSME2, PTCD3, PTGDS, PTGES2, PTGFRN, PTGR2, PTMA, PTMS, PTPA, PTPN11, PTRHD1, PURA, PYCARD, PYGB, PYGM, PYM1, QARS1, QDPR, QKI, RAB10, RAB11B, RAB18, RAB5C, RAB6A, RAB9A, RAB9B, RACK1, RAD23B, RALB, RAN, RANBP1, RAP1A, RAP1B, RARS1, RASIP1, RBM3, RBM8A, RBPMS, RBPMS2, RCSD1, RDH13, RDH14, REEP5, RELCH, REXO2, RHOT1, RIC8A, RIDA, RLF, RNASEH2A, RNH1, RO60, ROCK2, RPL10A, RPL11, RPL12, RPL13, RPL13A, RPL14, RPL15, RPL17, RPL18, RPL18A, RPL19, RPL22, RPL23, RPL24, RPL26, RPL27, RPL27A, RPL29, RPL31, RPL35, RPL35A, RPL4, RPL5, RPL6, RPL7, RPL7A, RPL8, RPL9, RPLP0, RPLP1, RPLP2, RPN1, RPRD1B, RPS10, RPS11, RPS12, RPS13, RPS14, RPS15A, RPS16, RPS17, RPS18, RPS2, RPS20, RPS21, RPS23, RPS24, RPS25, RPS26, RPS28, RPS3, RPS3A, RPS4X, RPS6, RPS7, RPS8, RPS9, RPSA, RRAS, RRAS2, RRBP1, RRP9, RSU1, RTN3, RYR2, S100A1, S100A11, S100A13, S100A16, S100A4, S100A8, S100A9, SAA1, SAE1, SAMHD1, SAMM50, SARNP, SARS1, SARS2, SCAMP3, SCARB2, SCLY, SCO1, SCOC, SCRIB, SCRN1, SDHA, SDHAF2, SDHB, SDHC, SDHD, SDR39U1, SEC11A, SEC22B, SEC23A, SELENBP1, SEPTIN10, SEPTIN11, SEPTIN2, SEPTIN7, SEPTIN8, SEPTIN9, SERBP1, SERPINA1, SERPINA3, SERPINA4, SERPINA6, SERPINA7, SERPINB1, SERPINB8, SERPINC1, SERPIND1, SERPINF1, SERPINF2, SERPING1, SERPINH1, SETD7, SF3A3, SF3B1, SFPQ, SFXN4, SGCA, SGTA, SH3BGRL, SH3BGRL3, SH3GLB1, SH3KBP1, SIAE, SIRT3, SIRT5, SKP1, SLC16A7, SLC1A3, SLC25A10, SLC25A11, SLC25A12, SLC25A20, SLC25A25, SLC25A3, SLC25A4, SLC25A51, SLC3A2, SLC4A1, SLC8A1, SLIRP, SMPX, SMU1, SMYD1, SMYD5, SNAP23, SNAP29, SNCG, SNF8, SNRNP200, SNRNP70, SNRPD2, SNRPE, SNTB2, SNX1, SNX12, SNX21, SNX3, SOD1, SOD2, SOD3, SORBS1, SPAG7, SPAG9, SPARC, SPG7, SPON1, SPTAN1, SPTB, SPTBN1, SRI, SRL, SRSF1, SRSF2, SRSF3, SSB, SSBP1, SSR4, ST13, STAM, STAT6, STAU1, STBD1, STIP1, STMN1, STOML2, STRAP, STT3A, STX12, STX16, STX4, STX7, STX8, STXBP3, SUCLA2, SUCLG1, SUMO2, SUN1, SUN2, SUOX, SYNCRIP, SYNE2, SYNPO, SYNPO2L, TAF15, TAGLN, TAGLN2, TANGO2, TARDBP, TARS1, TAX1BP3, TBCA, TBCB, TCP1, TECR, TES, TF, TFAM, TFG, TGFB1I1, TGFBI, TGM2, THAP4, THBS4, TICAM2, TIMCC, TIMM10, TIMM13, TIMM21, TIMM44, TIMM50, TIMM8A, TIMM8B, TIMM9, TKT, TLN1, TLN2, TMED1, TMEM109, TMEM11, TMEM126A, TMEM143, TMEM245, TMEM43, TMOD1, TMPO, TMSB4X, TMX3, TMX4, TNNC1, TNNI3, TNNT2, TNPO1, TNS1, TNS2, TOM1, TOM1L2, TOMM5, TOMM70, TOP2B, TPD52, TPD52L2, TPI1, TPM1, TPM2, TPM3, TPM4, TPP1, TPP2, TPPP, TPSAB1, TPT1, TRAP1, TRIAP1, TRIM28, TRIM54, TRMT10C, TRMT112, TSC22D1, TSLIG3A, TSSC4, TST, TTC1, TTN, TTR, TUBA1C, TUBA4A, TUBA8, TUBB, TUBB4B, TUBB6, TUFM, TXLNB, TXN, TXN2, TXNDC12, TXNDC17, TXNDC5, UBA1, UBA3, UBA5, UBE2A, UBE2B, UBE2D1, UBE2I, UBE2L3, UBE2N, UBE2R2, UBE2V2, UBL4A, UBQLN1, UBR4, UCHL3, UCHL5, UEVLD, UFD1, UFM1, UGGT1, UGP2, UNC45B, UPF1, UQCC2, UQCC4, UQCR11, UQCRB, UQCRC1, UQCRC2, UQCRFS1, UQCRH, UQCRQ, URM1, USO1, USP14, USP19, USP47, USP5, USP7, UTRN, VAMP3, VAPA, VAPB, VARS1, VASP, VBP1, VCAN, VCL, VCP, VDAC1, VDAC2, VDAC3, VIM, VPS25, VPS26A, VPS29, VPS35, VPS4A, VTN, VWF, WASF2, WASHC5, WDR1, WDR37, WFS1, XIRP1, XIRP2, XPO1, XRCC5, XRCC6, YAP1, YARS2, YBX3, YWHAB, YWHAE, YWHAH, YWHAQ, YWHAZ, ZC3H15, ZMPSTE24, ZYX
Column: ACEL-24-e70219-s010.xlsx-nodesAnalysis-nodes

Genes (2000): A1BG, A2M, AAK1, AAMDC, AARS1, AASDHPPT, ABAT, ABCA8, ABCB10, ABCB7, ABCD3, ABCE1, ABCF1, ABCF2, ABCF3, ABHD10, ABHD11, ABHD12, ABI3BP, ABLIM1, ACAA2, ACAD8, ACADM, ACADS, ACADSB, ACADVL, ACAT2, ACBD5, ACLY, ACO2, ACOT11, ACOT9, ACOX2, ACSL1, ACSS1, ACSS3, ACTBL2, ACTG2, ACTN1, ACTN2, ACTN4, ACTR1A, ACTR2, ACTR3, ACY1, ACYP2, ADA, ADGRE5, ADH5, ADHFE1, ADIPOQ, ADK, ADPRHL1, ADPRS, ADSL, ADSS1, AFG1L, AFG3L2, AFM, AGFG1, AGK, AGL, AGPS, AGRN, AHNAK, AHSA1, AIFM1, AIMP1, AIP, AK1, AK3, AK4, AKAP1, AKAP13, AKAP19, AKR1A1, AKR1B1, AKR1B10, AKR1C3, AKR7A2, AKT1, ALAD, ALB, ALDH1L1, ALDH2, ALDH3A2, ALDH5A1, ALDH6A1, ALDH7A1, ALDOA, AMBP, AMT, ANK1, ANK3, ANKRD13A, ANKRD17, ANKRD2, ANKS1A, ANP32A, ANP32B, ANP32E, ANXA1, ANXA11, ANXA3, ANXA5, ANXA6, AP2A1, AP2A2, AP2B1, AP2M1, AP4S1, APCS, APEX1, APMAP, APOA1, APOA4, APOBEC2, APOC3, APOH, APOM, APOO, APOOL, APP, APPL1, APRT, ARCN1, ARF1, ARF4, ARF6, ARHGAP1, ARHGAP17, ARHGDIA, ARHGDIB, ARHGEF6, ARHGEF7, ARL6IP5, ARMCX2, ARPC1B, ARPC2, ARPC3, ARPC4, ARPC5, ARPC5L, ARPP19, ARSB, ARVCF, AS3MT, ASPN, ASS1, ATAD1, ATAD3A, ATE1, ATG3, ATIC, ATOX1, ATP1A1, ATP1A2, ATP1A3, ATP1B1, ATP1B3, ATP2A2, ATP2B4, ATP5F1A, ATP5F1B, ATP5F1C, ATP5F1D, ATP5F1E, ATP5IF1, ATP5ME, ATP5MG, ATP5MJ, ATP5PB, ATP5PD, ATP5PF, ATP5PO, ATP6AP1, ATP6V0A1, ATP6V1A, ATP6V1B2, ATP6V1D, ATP6V1E1, ATP6V1H, ATPAF2, AUH, AZGP1, B2M, B3GLCT, BABAM1, BAD, BAG2, BAG3, BAG6, BANF1, BAX, BCAM, BCAP29, BCAP31, BCKDHA, BCKDK, BCL2L13, BCS1L, BDH1, BGN, BID, BKGD, BLVRA, BOLA1, BOLA2, BOLA3, BPNT1, BRK1, BSG, BST2, BTF3, BZW1, BZW2, C10orf71, C12orf57, C16orf96, C19orf25, C1QBP, C1S, C3, C5, C6, C6orf136, C6orf89, C8A, C8orf82, C9, CA1, CA2, CA3, CA4, CAB39, CACNA2D1, CACYBP, CALD1, CALML3, CALR, CALU, CAMK2B, CAMK2D, CAND1, CAND2, CANX, CAP1, CAP2, CAPN1, CAPNS1, CAPRIN1, CAPZA1, CAPZA2, CAPZB, CARD19, CARHSP1, CARS2, CAST, CAV1, CAV2, CAV3, CAVIN1, CAVIN2, CAVIN3, CAVIN4, CC2D1A, CCAR2, CCDC124, CCDC141, CCDC22, CCDC51, CCT2, CCT3, CCT4, CCT5, CCT6A, CCT7, CCT8, CD163, CD2AP, CD34, CD36, CD47, CD55, CD59, CD63, CD81, CD9, CD99, CDC34, CDC37, CDC42, CDC5L, CDH13, CDH2, CDH5, CDK5RAP2, CDKN2C, CDS2, CDV3, CES1, CFH, CFI, CFL1, CFL2, CHCHD3, CHCHD6, CHCHD7, CHID1, CHMP2B, CHMP4B, CHMP5, CHP1, CIAPIN1, CIRBP, CISD1, CISD2, CKAP4, CKAP5, CKB, CKM, CKMT2, CLASP1, CLGN, CLIC1, CLIC2, CLIC4, CLINT1, CLIP1, CLNS1A, CLPB, CLPX, CLTA, CLTB, CLTC, CLU, CLUH, CMA1, CMAS, CMBL, CMC1, CMC4, CMPK1, CNN1, CNN2, CNN3, CNOT1, CNOT12, CNPY2, CNPY4, CNRIP1, COA3, COA6, COASY, COL15A1, COL18A1, COL4A1, COL4A2, COL6A1, COL6A2, COL6A3, COLGALT1, COMMD5, COMMD8, COMT, COMTD1, COPA, COPB1, COPB2, COPG1, COPS2, COPS4, COPS5, COPS6, COPS7A, COPS8, COQ10A, COQ3, COQ6, COQ7, COQ8A, COQ9, CORO1A, CORO1C, CORO6, COTL1, COX20, COX4I1, COX5A, COX5B, COX6A1, COX6B1, COX6C, COX7A1, COX7A2, COX7A2L, COX7B, COX7C, COX8A, COXFA4, CP, CPA3, CPNE1, CPNE3, CPOX, CPQ, CPT1B, CPVL, CRAT, CRIP1, CRIP2, CRKL, CRP, CRYAB, CS, CSDC2, CSDE1, CSE1L, CSK, CSNK1A1, CSNK2A1, CSNK2B, CSRP3, CSTB, CTBP1, CTNNA3, CTNNB1, CTNND1, CTSA, CTSD, CTSG, CTSL, CTTN, CUL1, CUL2, CUL3, CUTA, CXADR, CYB5A, CYB5B, CYB5R1, CYB5R3, CYC1, CYCS, CYFIP1, CYGB, CYP2U1, CYRIB, CZIB, DAD1, DAG1, DAP3, DARS1, DARS2, DBI, DBNL, DCAF6, DCLK1, DCN, DCPH1, DCTN1, DCTN2, DCTN3, DCTPP1, DCXR, DDAH2, DDB1, DDOST, DDRGK1, DDX1, DDX17, DDX39B, DDX3X, DDX6, DECR1, DEK, DES, DFFA, DHRS11, DHRS4, DHRS7B, DHX15, DHX9, DIABLO, DLAT, DLD, DLST, DMAC2L, DMD, DMPK, DMTN, DNAAF5, DNAJA1, DNAJA2, DNAJA3, DNAJA4, DNAJB1, DNAJB11, DNAJB2, DNAJB4, DNAJC8, DNLZ, DNM1L, DNM2, DNM3, DNPEP, DNPH1, DOP1B, DPM3, DPP3, DPT, DPYSL2, DPYSL3, DSC2, DSG2, DSP, DTNA, DTYMK, DUSP3, DUT, DYNC1H1, DYNC1I2, DYNC1LI1, DYNC1LI2, DYNLL1, DYNLRB1, DYNLT1, ECE1, ECH1, ECHDC1, ECHDC2, ECHS1, ECI1, ECI2, ECM1, ECPAS, EDF1, EEA1, EEF1A1, EEF1A2, EEF1B2, EEF1D, EEF1G, EEF2, EEFSEC, EFHD1, EHD1, EHD3, EHD4, EIF2S1, EIF2S2, EIF2S3, EIF3A, EIF3B, EIF3C, EIF3F, EIF3G, EIF3I, EIF3J, EIF3K, EIF3L, EIF4A1, EIF4A2, EIF4E, EIF4G1, EIF4G2, EIF4H, EIF5, EIF5A, EIF5B, ELAVL1, ELOB, ELOC, EMC1, EMC10, EMC2, EMC7, EMCN, EMD, EMILIN1, EMILIN3, ENDOG, ENOPH1, ENPP4, ENSA, EPM2AIP1, EPS15, ERAP1, ERGIC1, ERH, ERO1A, ERP29, ERP44, ESD, ESYT1, ESYT2, ETFA, ETFB, ETFDH, ETFRF1, EXOC4, EXOC5, EXOC6B, EXOC7, EXOC8, EXOG, EZR, F11R, F2, F9, FABP5, FAHD1, FAHD2A, FAM114A1, FAM114A2, FAM120A, FAM162A, FAM3C, FASN, FBLIM1, FBLN1, FBLN5, FBN1, FCGRT, FDPS, FDX1, FDX2, FECH, FERMT2, FGA, FGB, FGF1, FGG, FH, FHL1, FILIP1, FIS1, FKBP1A, FKBP2, FKBP3, FKBP9, FLG2, FLII, FLNA, FLNB, FLNC, FMC1, FMOD, FN1, FNTA, FSCN1, FTH1, FTL, FUBP1, FUBP3, FUNDC2, FUS, FXN, FXYD1, G3BP1, G3BP2, G6PD, GABPA, GALK1, GALM, GALNS, GALT, GANAB, GAPDH, GARS1, GART, GBE1, GBF1, GC, GCA, GCN1, GCSH, GDI1, GDI2, GDPGP1, GET3, GFER, GFM1, GGCT, GGPS1, GGT5, GIMAP1, GIMAP4, GIT2, GJA1, GLG1, GLO1, GLOD4, GLRX, GLRX3, GLRX5, GLS, GLUD1, GLYCTK, GMFB, GMPPA, GMPPB, GNA11, GNA13, GNAI2, GNG12, GNG7, GNPDA1, GOLGA4, GORASP2, GOT2, GPC1, GPD1, GPNMB, GPS1, GRB2, GRHPR, GRPEL1, GSK3B, GSN, GSPT1, GSTK1, GSTM2, GSTO1, GSTP1, GUCY1B1, GYG1, GYS1, H1-10, H2AZ2, HABP4, HACD1, HADH, HADHA, HADHB, HARS1, HAX1, HBA1, HBB, HBD, HCCS, HCLS1, HDDC2, HDGF, HDGFL2, HDGFL3, HDHD2, HDHD3, HDHD5, HDLBP, HEBP2, HEMK2, HERC4, HEXA, HEXB, HHATL, HIBADH, HIBCH, HIKESHI, HINT1, HINT2, HINT3, HK1, HLA-A, HLA-B, HMBS, HMGB1, HMGB2, HMGCL, HMGN2, HMGN5, HMOX2, HNRNPA2B1, HNRNPA3, HNRNPAB, HNRNPD, HNRNPF, HNRNPH2, HNRNPK, HNRNPM, HNRNPR, HNRNPU, HOOK3, HP, HPX, HRC, HRG, HSBP1, HSCB, HSD17B10, HSDL1, HSDL2, HSP90AA1, HSP90AB1, HSP90B1, HSPA12A, HSPA12B, HSPA1A, HSPA2, HSPA4, HSPA5, HSPA6, HSPA8, HSPA9, HSPB1, HSPB2, HSPB3, HSPB6, HSPB7, HSPB8, HSPBP1, HSPD1, HSPE1, HSPG2, HSPH1, HTRA2, HUWE1, HYOU1, HYPK, IAH1, IARS1, IARS2, IBA57, ICAM1, IDE, IDH1, IDH2, IDH3A, IDH3B, IDH3G, IER3IP1, IFITM3, IFT54, IGF2R, ILF2, ILF3, ILK, IMMT, IMPDH2, INPP4B, IPO5, IPO7, IQGAP1, IRGQ, ISCA2, ISCU, IST1, ITGA5, ITGA6, ITGA7, ITGAV, ITGB1, ITGB1BP2, ITGB5, ITIH4, ITPA, JUP, KANK2, KANK3, KARS1, KCTD12, KGD4, KHSRP, KIAA1549L, KIF5B, KLC1, KLC4, KLHL31, KLHL41, KMT2A, KNG1, KPNA3, KPNA4, KPNB1, KRT1, KRT10, KRT14, KRT16, KRT2, KRT5, KRT9, KTN1, KYAT3, LACTB, LACTB2, LAMA2, LAMA5, LAMB1, LAMB2, LAMC1, LAMP1, LAMTOR1, LAMTOR5, LANCL1, LAP3, LARP1, LASP1, LBP, LCLAT1, LCMT1, LCP1, LDAF1, LDB3, LDHB, LDHD, LETM1, LGALS3, LGALS3BP, LGALS8, LIMCH1, LIMD1, LIMS1, LMAN2, LMCD1, LMNA, LMNB1, LMO7, LMOD2, LNPEP, LNPK, LPL, LPP, LRG1, LRP1, LRPAP1, LRPPRC, LRRC14B, LRRC40, LRRC47, LRRC59, LRRFIP1, LRRFIP2, LRSAM1, LSM1, LSM3, LTBP1, LTBP2, LTBP4, LUC7L3, LUM, LYPLA1, LYRM4, LYRM7, LZIC, M6PR, MACROD1, MAIP1, MAN2B1, MANF, MAOA, MAOB, MAP1B, MAP1S, MAP2K1, MAP2K2, MAP3K20, MAP4, MAP7D1, MAPDA, MAPK1, MAPK14, MAPK3, MAPRE2, MAPT, MARCKS, MAT2A, MATR3, MAVS, MB, MCAM, MCCC1, MCCC2, MCEE, MCRIP1, MDH1, MDH2, ME1, ME3, MECP2, MECR, MEMO1, METAP2, MFAP4, MFF, MFGE8, MFN2, MGST3, MIA3, MICOS13, MIEN1, MIMS1, MIPEP, MIX23, MLEC, MLF2, MLIP, MLYCD, MMAB, MMRN2, MMUT, MOB1B, MOCS2, MOGS, MPC1, MPDU1, MPST, MRPL1, MRPL11, MRPL13, MRPL14, MRPL15, MRPL17, MRPL30, MRPL34, MRPL38, MRPL4, MRPL40, MRPL41, MRPL43, MRPL44, MRPL49, MRPL50, MRPL53, MRPL55, MRPL58, MRPL9, MRPS11, MRPS14, MRPS16, MRPS18B, MRPS22, MRPS23, MRPS25, MRPS27, MRPS30, MRPS31, MRPS33, MRPS34, MRPS35, MRPS6, MRPS7, MRPS9, MRRF, MSN, MSRB2, MT-CO1, MT-CO2, MT-CYB, MT-ND1, MT-ND2, MT-ND5, MTCH1, MTDH, MTFR1L, MTHFD1, MTHFD2L, MTIF2, MTIF3, MTOR, MTPN, MTR, MTRF1L, MTX2, MUSTN1, MVP, MXRA7, MYADM, MYBPC3, MYCBP, MYDGF, MYH10, MYH11, MYH13, MYH14, MYH2, MYH3, MYH6, MYH7, MYH9, MYL2, MYL3, MYL4, MYL5, MYL7, MYL9, MYO18A, MYO18B, MYO1C, MYOM1, MYOM2, MYOM3, MYOZ2, MYPN, NACA, NAE1, NAGK, NAMPT, NANS, NAP1L1, NAP1L4, NAPA, NAPG, NARS1, NASP, NAXD, NAXE, NCAM1, NCEH1, NCKAP1, NCSTN, NDE1, NDRG1, NDRG4, NDUFA10, NDUFA12, NDUFA13, NDUFA2, NDUFA3, NDUFA5, NDUFA6, NDUFA7, NDUFA8, NDUFA9, NDUFAB1, NDUFAF1, NDUFAF2, NDUFAF4, NDUFAF5, NDUFAF7, NDUFB10, NDUFB11, NDUFB2, NDUFB3, NDUFB4, NDUFB5, NDUFB6, NDUFB7, NDUFB8, NDUFB9, NDUFC1, NDUFC2, NDUFS1, NDUFS2, NDUFS3, NDUFS4, NDUFS5, NDUFS6, NDUFS7, NDUFS8, NDUFV1, NDUFV2, NDUFV3, NEBL, NEDD8, NEFL, NEK7, NEK9, NELFA, NES, NEXN, NFS1, NFU1, NHERF1, NIBAN1, NIBAN2, NID1, NID2, NISCH, NIT2, NLN, NLRX1, NME2, NME3, NMT1, NNT, NOL3, NONO, NPEPL1, NPM1, NPTN, NQO2, NRAP, NRBP1, NRP1, NSFL1C, NT5C2, NT5C3A, NT5DC1, NTPCR, NUBP1, NUBP2, NUBPL, NUCB2, NUCLEOLIN, NUDC, NUDCD2, NUDT19, NUDT2, NUDT21, NUDT4, NUDT6, NUDT8, NUDT9, NUMA1, NUP62, NUTF2, OBSCN, OCIAD1, OGA, OGDH, OGN, OMA1, OPA1, OPA3, OPLAH, OPTN, ORM1, OSBPL1A, OSBPL8, OSBPL9, OSTF1, OTUB1, OXSM, OXSR1, P4HA1, P4HB, PA2G4, PABPC4, PACS1, PACS2, PACSIN3, PAFAH1B1, PAFAH1B2, PAFAH1B3, PAICS, PAIP1, PAK2, PALM2AKAP2, PALMD, PARK7, PARP1, PARVB, PBDC1, PBXIP1, PCBD1, PCBD2, PCBP1, PCBP2, PCCA, PCCB, PCDH1, PCMT1, PCNP, PCYT2, PDAP1, PDCD5, PDCD6, PDCL3, PDE1C, PDHA1, PDHB, PDHX, PDIA3, PDIA4, PDIA6, PDK2, PDK4, PDLIM3, PDLIM5, PDLIM7, PDP1, PDPR, PEA15, PEBP1, PEF1, PEPD, PERM1, PEX19, PFDN1, PFDN2, PFDN4, PFDN5, PFDN6, PFKFB2, PFKL, PFKM, PFKP, PFN1, PFN2, PGAM1, PGAM2, PGK1, PGK2, PGLS, PGM3, PGM5, PGRMC1, PGRMC2, PHB1, PHB2, PHKA2, PHLDB2, PHPT1, PHYKPL, PI4K2A, PIN1, PIN4, PIP4K2C, PITHD1, PITPNA, PITPNB, PKIA, PKM, PKN1, PKP2, PLBD2, PLCXD3, PLG, PLGRKT, PLIN3, PLIN4, PLN, PLPBP, PLXDC1, PLXDC2, PML, PMPCA, PMPCB, PMVK, PNKD, POF1B, POFUT1, PON1, POPDC2, POSTN, PPA1, PPCS, PPFIBP1, PPIA, PPIB, PPM1A, PPM1F, PPM1G, PPME1, PPOX, PPP1CA, PPP1CB, PPP1R12B, PPP1R12C, PPP1R13L, PPP1R14B, PPP1R14C, PPP1R1A, PPP1R1C, PPP1R2, PPP2CB, PPP2R1A, PPP2R5A, PPP2R5D, PPP2R5E, PPP3CA, PPP4R1, PPP6R3, PPT1, PPTC7, PRDM10, PRDX1, PRDX3, PRDX5, PRDX6, PRELP, PREP, PREPL, PRKAA1, PRKACB, PRKAR1A, PRKCSH, PRKDC, PRMT1, PRNP, PROB1, PRPF31, PRPH, PRPS1, PRPSAP1, PRXL2A, PSAP, PSIP1, PSMA1, PSMA2, PSMA3, PSMA4, PSMA5, PSMA6, PSMA7, PSMB1, PSMB2, PSMB3, PSMB4, PSMB5, PSMB6, PSMC1, PSMC2, PSMC3, PSMC4, PSMC5, PSMC6, PSMD1, PSMD11, PSMD12, PSMD13, PSMD14, PSMD2, PSMD3, PSMD4, PSMD5, PSMD6, PSMD8, PSME1, PSME2, PTBP1, PTCD3, PTER, PTGDS, PTGES2, PTGFRN, PTGR2, PTGR3, PTMA, PTMS, PTPA, PTPN11, PTRH2, PTRHD1, PURA, PVR, PXN, PYCARD, PYGB, PYM1, QDPR, QKI, RAB10, RAB11B, RAB11FIP5, RAB14, RAB18, RAB1A, RAB1B, RAB21, RAB3GAP1, RAB6A, RAB7A, RAB9A, RABEP1, RABGGTB, RAC1, RACK1, RAD23B, RALA, RAN, RAP1A, RAP1B, RARS1, RASIP1, RBBP7, RBM3, RBM8A, RBP1, RBPMS, RBPMS2, RCN1, RCSD1, RDH13, RDH14, RDX, REEP5, RELA, RELCH, REXO2, RHOT1, RIC8A, RIDA, RLF, RMDN1, RMND1, RNASEH2A, RNH1, RNPEP, RO60, ROCK2, RPAP3, RPL10A, RPL11, RPL12, RPL13, RPL13A, RPL14, RPL15, RPL17, RPL18, RPL18A, RPL19, RPL21, RPL22, RPL23, RPL23A, RPL24, RPL26, RPL27, RPL27A, RPL29, RPL31, RPL35, RPL35A, RPL38, RPL4, RPL5, RPL6, RPL7, RPL7A, RPL8, RPL9, RPLP0, RPLP1, RPLP2, RPN1, RPRD1B, RPS10, RPS11, RPS12, RPS13, RPS14, RPS15, RPS15A, RPS16, RPS17, RPS18, RPS19, RPS2, RPS20, RPS21, RPS23, RPS24, RPS25, RPS26, RPS28, RPS3, RPS3A, RPS4X, RPS5, RPS6, RPS6KA3, RPS7, RPS8, RPS9, RPSA, RRAD, RRAS, RRAS2, RRBP1, RRP9, RTCA, RTCB, RTN3, RTN4, RUVBL1, RUVBL2, RYR2, S100A1, S100A10, S100A11, S100A13, S100A16, S100A6, S100A8, S100A9, S100B, SAA1, SACM1L, SAE1, SAFB, SAMHD1, SAMM50, SAP18, SAR1A, SAR1B, SARNP, SARS1, SARS2, SCARB2, SCCPDH, SCLY, SCO1, SCOC, SCP2, SCRIB, SDCBP, SDHB, SDR39U1, SEC11A, SEC22B, SEC23A, SEC23IP, SEC24B, SEC24C, SEC61G, SEC62, SELENBP1, SEPTIN11, SEPTIN2, SEPTIN7, SEPTIN8, SEPTIN9, SERBP1, SERPINA1, SERPINA3, SERPINA4, SERPINA6, SERPINA7, SERPINB1, SERPINB9, SERPINC1, SERPIND1, SERPINF1, SERPINF2, SERPING1, SERPINH1, SET, SETD7, SF3A3, SF3B1, SF3B2, SFPQ, SFXN4, SGCA, SGCB, SGCE, SGCG, SGTA, SH3BGR, SH3BGRL3, SH3GLB1, SH3GLB2, SH3KBP1, SIRT2, SIRT3, SIRT5, SKP1, SLC16A1, SLC16A7, SLC1A3, SLC25A1, SLC25A10, SLC25A11, SLC25A12, SLC25A20, SLC25A24, SLC25A25, SLC25A3, SLC25A4, SLC25A46, SLC25A5, SLC25A51, SLC25A6, SLC27A1, SLC2A4, SLC35A4, SLC39A14, SLC3A2, SLC4A1, SLC8A1, SLC9A6, SLIRP, SLK, SLMAP, SMAD2, SMIM20, SMPX, SMTN, SMU1, SMYD1, SMYD5, SNAP29, SNCG, SND1, SNF8, SNRNP200, SNRPA, SNRPA1, SNRPD2, SNRPD3, SNTB2, SNU13, SNX1, SNX12, SNX3, SOD1, SOD2, SORBS1, SORD, SP100, SPAG7, SPAG9, SPARC, SPARCL1, SPATA20, SPG7, SPON1, SPR, SPTAN1, SPTB, SPTBN1, SQOR, SRI, SRL, SRM, SRP14, SRP54, SRRT, SRSF1, SRSF2, SRSF3, SSR1, SSR4, ST13, STAM, STAT1, STAT3, STAT6, STAU1, STBD1, STIM1, STIP1, STK38L, STMN1, STOM, STOML2, STRAP, STRN, STT3A, STX12, STX16, STX4, STX7, STX8, STXBP3, SUCLA2, SUCLG1, SULT1A1, SULT1A3, SUMO2, SUN1, SUN2, SUOX, SUPV3L1, SVIL, SYNCRIP, SYNGR2, SYNPO, SYNPO2, SYNPO2L, SYPL1, TACC2, TAF15, TAGLN2, TANGO2, TARDBP, TARS1, TATDN1, TAX1BP3, TBC1D1, TBC1D13, TBC1D17, TBC1D4, TBCA, TBCB, TBCD, TBCE, TCAP, TCOF1, TCP1, TECR, TES, TESC, TFAM, TFG, TFRC, TGFBI, TGM2, THAP4, THBS4, THOP1, THSD4, THTPA, THYN1, TICAM2, TIMCC, TIMM10, TIMM13, TIMM21, TIMM29, TIMM44, TIMM50, TIMM8A, TIMM8B, TIMM9, TIPRL, TJP2, TKT, TLN1, TLN2, TMED1, TMED10, TMED9, TMEM109, TMEM11, TMEM120A, TMEM126A, TMEM143, TMEM245, TMEM43, TMEM65, TMLHE, TMOD1, TMOD3, TMPO, TMSB10, TMSB4X, TMX1, TMX3, TMX4, TNNC1, TNNI3, TNNT2, TNPO1, TNPO2, TNS1, TNS2, TNXB, TOLLIP, TOM1, TOM1L2, TOMM20, TOMM22, TOMM5, TOMM70, TOP2B, TOR1AIP1, TP53I3, TPD52, TPD52L2, TPI1, TPM1, TPM2, TPM4, TPP2, TPPP, TPPP3, TPR, TPSAB1, TPT1, TRAP1, TRAPPC3, TRIAP1, TRIM25, TRIM28, TRIM54, TRMT10C, TRMT112, TSC22D1, TSFM, TSG101, TSLIG3A, TSSC4, TST, TTC1, TTR, TUBA1C, TUBA4A, TUBA8, TUBB, TUBB2B, TUBB3, TUBB6, TUBGCP2, TUFM, TWF2, TXLNB, TXN, TXN2, TXNDC12, TXNDC17, TXNDC5, TXNIP, TXNL1, TXNRD1, UBA1, UBA3, UBA5, UBA6, UBAC1, UBE2A, UBE2B, UBE2D1, UBE2I, UBE2K, UBE2L3, UBE2M, UBE2N, UBE2O, UBE2R2, UBE2V2, UBE3A, UBL5, UBQLN1, UBR4, UBXN1, UCHL3, UCHL5, UEVLD, UFD1, UFM1, UGGT1, UGP2, UNC45B, UQCC2, UQCC4, UQCR10, UQCRB, UQCRC1, UQCRC2, UQCRFS1, UQCRH, UQCRQ, USO1, USP14, USP15, USP19, USP47, USP5, USP7, UTRN, VAMP3, VAPA, VAPB, VARS1, VASP, VBP1, VCAN, VCL, VCP, VDAC1, VDAC2, VDAC3, VIM, VLDLR, VPS25, VPS26A, VPS29, VPS35, VPS37A, VPS45, VPS4A, VPS4B, VSIG4, VTA1, VTI1B, VTN, VWA1, VWA8, WASF2, WASHC5, WBP2, WDR1, WDR13, WDR37, XIRP1, XIRP2, XPNPEP1, XPO1, XRCC5, XRCC6, YAP1, YARS1, YARS2, YBX1, YBX3, YKT6, YWHAB, YWHAE, YWHAG, YWHAH, YWHAQ, YWHAZ, ZC3H15, ZMPSTE24, ZNF207, ZPR1, ZYX
Column: ACEL-24-e70219-s007.xlsx-protein-YOUNGER; ACEL-24-e70219-s007.xlsx-protein-Unnamed_1

Paper: PMC12610413 (part 2 of 3)
